Paper: PMC6293548
Gene lists read by software from the paper's tables and supplementary files (Rummagene). Names were converted to human gene symbols, whatever the organism studied; row order is not kept.

Column: 12864_2018_Article_5344.nxml--Gene_name
Caption: gene name used in this table and unique Ensembl ID are listed in Table **3**  Primers used in the experimentSMARCB1MATR3HNRNPA3MAU2STAG2EIF3IGRIK1MYLKGDF10GKN1NFKBIZLIPGMSMBSLC41A2TM4SF4CD151MRPS26
Genes (17): GDF10 MAU2 SLC41A2 LIPG MYLK NFKBIZ CD151 GRIK1 MRPS26 GKN1 STAG2 HNRNPA3 MSMB EIF3I MATR3 SMARCB1 TM4SF4
